Gene lists read by software from the paper's tables and supplementary files (Rummagene). Names were converted to human gene symbols, whatever the organism studied; row order is not kept.

Genes (283): ABCA12, ABCG1, ACADL, ACE2, ACSM1, ACSM3, ACTG2, ACTN1, ADAM12, ADAM18, ADAMTS8, AGMAT, ALDH3B2, ALDH6A1, ANK3, ANKH, ANO10, AP1S3, APLNR, ARHGAP15, ASPN, ATAD2, ATF7IP2, ATL1, ATL3, ATOH7, ATP1B1, ATP6V0E2, BCKDHB, BGN, BMPR1B, BPIFA3, CA2, CA8, CALHM1, CALN1, CAPN12, CAPN6, CAPS, CARD16, CASP5, CBR3, CCBE1, CCDC122, CCDC141, CCDC15, CCDC159, CDK5RAP2, CEP70, CERS3, CERS4, CES3, CES4A, CHGA, CHRNA6, CKB, CLIC5, CLK4, COBL, COL1A2, COL25A1, COL5A3, COPA, CPB2, CPT1A, CRACR2B, CREB3L1, CROT, CSRP2, CST1, CTNNA2, CYB5A, CYP26A1, CYP2J2, DCLK1, DCXR, DHRS7, DUOX1, DYNC1I1, EAF2, ECI2, ENTPD3, EPHA7, EYA1, FAM13A, FAM169A, FGL1, FMO5, FOLR1, FRAS1, FRYL, FUT3, FZD5, GAD1, GAL, GALNT10, GGTA1, GJB2, GJB6, GLYATL2, GNAS, GNG11, GP2, GPR37, GPT2, GRB14, GREM2, GSN, GSTT1, HAPLN1, HDAC9, HEPACAM, HERPUD1, HGD, HHIP, HLA-DMB, HMBOX1, HMGCS2, IDH1, IFNGR1, IGSF22, IKZF2, INTS4, IQGAP2, ISL1, ITGA4, ITSN1, IYD, KAZALD1, KCNIP4, KCNN3, KCNS3, KHDRBS3, KLHL31, KRAS, KRT23, KYNU, LOC102724971, LRP4, LRRC1, LRRC2, MAGED1, MAP2, MAP2K6, MCOLN3, MFSD6, MPPED2, MPZL2, MRPL3, MUC15, MUC7, NAAA, NDRG2, NEBL, NEDD9, NF2, NFATC4, NLRP2, NME7, NTN4, NUDT16, OCIAD2, OFD1, OGN, OLFM4, OLFML2B, OPRK1, OXCT1, PAM, PAPOLA, PCCA, PCLO, PDE1A, PDE6A, PDK4, PDZRN4, PEA15, PHF8, PI15, PKHD1L1, PKP2, PLA2G4A, PLCB1, PLD6, PLEKHH2, PLGLB1, PML, POSTN, PPARG, PPDPF, PPM1H, PRKACB, PRMT1, PRR15, PRR15L, PTH2R, QPRT, RABGAP1L, RAMP2, RNF125, SCD5, SCGB1D2, SEC14L1, SELENBP1, SERPINA5, SERPINB9, SETD1A, SGCD, SGIP1, SIX3, SLC15A2, SLC24A4, SLC25A48, SLC26A3, SLC33A2, SLC38A4, SLC39A14, SLC39A8, SLC43A1, SLC46A2, SLC7A1, SMAD9, SNX30, SORBS2, SORD, SPAG11A, SQLE, ST8SIA3, STEAP4, STMN2, STXBP6, SULT1C2, SYBU, SYN2, SYTL4, TAP2, TCEA3, TCP11L2, TFAP2A, TFPI2, THPO, TIGD2, TLCD4, TLR6, TM7SF2, TM7SF3, TMED3, TMED6, TMEM119, TMEM144, TMTC1, TNC, TNIK, TOP3B, TPD52, TPD52L1, TRH, TRIM24, TRPM4, TRPM6, TSC2, TTC21A, TTYH2, UGT8, UPK1B, USF3, VASH2, VPS37B, VSIG2, VWCE, WFDC2, WHRN, WIF1, WNK4, XDH, XPNPEP2, XYLB, YPEL4, ZFP42, ZIC4, ZNF233, ZNF436, ZNF530
Column: RMB2-16-206-s002.xlsx-Sheet1-Supplemental_Table_2_Downregulated_genes_in_thin_endometrium
Caption: coagulation cascades,” “antigen processing and presentation,” “Graft‐versus‐host disease,” and “allograft rejection” (Tables 3 and **S2**)  Click here for additional data file

Genes (271): ABCC3, ABHD17C, ABLIM3, ACOXL, ADAT3, ADGRE2, ADM, AIMP1, ALDH1B1, ANGPT2, ANKDD1A, ANXA4, APOD, ARHGAP29, ARHGAP45, ARHGAP9, ARSB, ASPHD2, ASS1, AURKB, B3GNT7, B4GALNT3, BBS9, BCL2A1, BHLHE40, BLNK, BMAL2, C1RL, C1S, CALCRL, CAMK4, CCDC148, CCDC78, CCL4, CCR1, CD38, CD55, CD69, CD84, CD96, CDKN2A, CEMIP, CFB, CFI, CHDH, CHST11, CHST6, CHSY3, CLDN10, CMTM7, COL24A1, COL25A1, CORO1A, COTL1, CP, CSF2RA, CSKMT, CTPS1, CTSW, CXCL13, CXCL2, CYB5B, CYBRD1, CYP2B6, CYP2C9, DEPDC1B, DHX35, DKK1, DMKN, DNAH10, DNAH6, DOCK7, DOCK8, DOK3, DOK6, DPF3, DPP4, DPP6, DUSP5, DUSP6, EFHB, EGR1, EIF4E3, ELOVL7, EMP1, EPPIN, ERP27, ETS2, F11, FABP3, FABP5, FAM13C, FAM20A, FANCE, FASLG, FCGR3B, FCRLA, FERMT1, FGF18, FGFR2, FILIP1, FOS, FOSB, FOXN2, FRY, GABRG3, GAST, GFOD1, GLIPR1, GNLY, GPR155, GPR82, GPR85, GRIA3, GSTT2B, GTF2A1L, GUCY1B1, GZMA, GZMB, H3-3B, HABP2, HELB, HIF3A, HKDC1, HPSE, HS2ST1, HSPG2, HTR2A, ID4, IFNG, IGFALS, IGFBP1, IKZF1, IL19, IL20RB, IL2RB, INPP5F, IP6K3, IRAK3, KCNB2, KIF5A, KIR2DL4, KIR3DL1, KIR3DL2, KLRC2, KLRD1, LAMB3, LBP, LEPR, LGALS14, LMCD1, LMOD3, MAGI1, MATR3, METAP1D, MIPOL1, MMP1, MMP10, MMP7, MPP4, MTCP1, MTHFD1L, MTHFD2, MTHFS, MX1, MYBL1, MYO10, MYOCD, NFKBIZ, NKD2, NKG7, NPHP4, NR2F1, NR4A1, NR4A3, NRP1, OR2H2, OSBPL10, OTUB2, PADI1, PAPSS2, PDLIM3, PHEX, PHLDA1, PIM1, PKIB, PLAC8, PLAUR, PMAIP1, POLR1F, PPFIA2, PPP1R14C, PRF1, PRKCB, PRODH, PROM1, PSG9, PTPRC, QSOX1, RAC2, RASGRP1, RBP1, RBP4, RGS1, RGS14, RNASE7, ROBO4, RRM2, S100A1, S100P, SACK1B, SAMD3, SATB2, SDAD1, SERPINB5, SFN, SIX1, SLC1A6, SLC25A36, SLC2A1, SLC38A1, SLC6A8, SLC7A11, SLC7A2, SLC8A1, SLCO4A1, SLFN13, SNX5, SOCS3, SOD2, SP140L, SPAG6, SRGN, SSTR2, ST6GAL1, ST6GALNAC5, STATH, SYTL5, TAFA5, TCEANC, TEKT1, THBD, THBS2, THRB, TMEM161A, TMEM45B, TMEM72, TMPRSS3, TNFAIP2, TNFAIP6, TNFAIP8, TOMM5, TREM1, TRIM55, TRNP1, TRPM8, TSGA10, TSKS, UGT1A5, UTY, VAV3, VCAN, VNN1, WDR74, XCL1, ZBTB26, ZEB1, ZFAND5, ZFP36, ZIC3, ZNF474
Column: RMB2-16-206-s001.xlsx-Sheet1-Supplemental_Table_1_Upregulated_genes_in_thin_endometrium
Caption: All the information from the GO and KEGG pathway analyses is shown in Tables **S1**  Click here for additional data file

Paper: PMC5661823
